Source: Rummagene, which extracts columns of genes from supplementary tables. Genes are given as human symbols even where the study used another organism, and not in the table's order.

Genes (6): ARSB GALNS GUSB IDS IDUA NAGLU
Column: diagnostics-15-00679.nxml-Table_3-Gene

Paper: PMC11941207
